Paper: PMC7968342
Source: Rummagene, which extracts columns of genes from supplementary tables. Genes are given as human symbols even where the study used another organism, and not in the table's order.

Column: Table_2.docx-0-Unnamed_0
Caption: TIGIT that were significantly associated with COL6A6 expression in LUAD ( Figure 8A , **Supplementary Table 2**)  Spearman correlation analysis between expression of COL6A6 and Immunomodulators in lung adenocarcinoma from TISIDB database  Click here for additional data file
Genes (62): PVR, KDR, IL6R, IL2RA, CD274, MICB, TNFSF9, IL6, CSF1R, TGFB1, TMIGD2, IL10RB, TNFRSF14, CD40LG, PDCD1LG2, VTCN1, TNFSF13, TGFBR1, TNFSF14, TNFRSF9, ENTPD1, CD28, ULBP1, ICOSLG, CD244, TNFRSF4, LGALS9, KLRC1, CD160, HHLA2, TNFSF4, CTLA4, CD96, TNFRSF13B, TNFRSF13C, CXCL12, STING1, CD70, TIGIT, IDO1, TNFSF13B, LAG3, CXCR4, BTLA, TNFRSF17, LTA, IL10, TNFRSF25, CD80, CD48, HAVCR2, ICOS, NT5E, ADORA2A, KLRK1, TNFSF15, PDCD1, CD86, TNFRSF8, CD40, NECTIN2, CD27

Column: fonc-11-633420.nxml--Gene_markers
Caption: The biological functions of the seven genes and the risk coefficients are shown in **Table 4**  Function of the genes in the prognostic signatureCD160CD40LGCD86IL10PVRTNFSF13BTNFSF14
Genes (14): KIR2DL1, BCL6, CD4, IL5, CD2, STAT3, CEACAM8, GATA3, TBX21, TPSB2, OCA2, CD86, PDCD1, CD19

Column: fonc-11-633420.nxml--Gene_symbol
Caption: The biological functions of the seven genes and the risk coefficients are shown in **Table 4**  Function of the genes in the prognostic signatureCD160CD40LGCD86IL10PVRTNFSF13BTNFSF14
Genes (7): CD40LG, TNFSF14, PVR, IL10, CD86, CD160, TNFSF13B
